Paper: PMC7598674
Gene lists read by software from the paper's tables and supplementary files (Rummagene). Names were converted to human gene symbols, whatever the organism studied; row order is not kept.

Column: foods-09-01353.nxml--Samples
Genes (5): ARID2 DPF2 SMARCA4 SMARCC2 SMARCE1
